Paper: PMC13788076
Gene lists read by software from the paper's tables and supplementary files (Rummagene). Names were converted to human gene symbols, whatever the organism studied; row order is not kept.

Column: 11060_2026_5846_MOESM1_ESM.docx-1-Gene
Genes (13): SMARCB1, TERT, SMARCE1, EGFR, PIK3CA, CDKN2A, NF2, AKT1, POLR2A, TRAF7, TP53, PTEN, SMO

Column: 11060_2026_5846_MOESM1_ESM.docx-2-Gene
Genes (6): NF2, TP53, PTEN, POLR2A, SMARCB1, EGFR
